Source: Rummagene, which extracts columns of genes from supplementary tables. Genes are given as human symbols even where the study used another organism, and not in the table's order.

Genes (16): IL10 IL13 IL2 IL15 CXCL9 CXCL10 VEGFA IL4 TNF CCL5 EGF HGF IL5 CCL2 IL6 CCL11
Column: pntd.0005684.s008.docx-0-Unnamed_0; pntd.0005684.s002.docx-0-Unnamed_0; pntd.0005684.s003.docx-0-Unnamed_0; pntd.0005684.s005.docx-0-Unnamed_0; pntd.0005684.s004.docx-0-Unnamed_0; and 2 more
Caption: levels were positively associated with levels of eotaxin (p = 0.006, Fig 4 and **S7 Table**)  Unadjusted and adjusted analysis of the effect of IgG levels on marker levels.(DOCX)  Click here for additional data file

Paper: PMC5491314
